Source: Rummagene, which extracts columns of genes from supplementary tables. Genes are given as human symbols even where the study used another organism, and not in the table's order.

Genes (22): CYP51A1, DHCR24, DHCR7, EBP, FDFT1, FDPS, GGPS1, HMGCR, HMGCS1, HSD17B7, IDI1, IDI2, LBR, LSS, MSMO1, MVD, MVK, NSDHL, PMVK, SC5D, SQLE, TM7SF2
Column: 13058_2018_1041_MOESM5_ESM.xlsx-Reactome_cholesterol_synthesis-REACTOME_CHOLESTEROL_BIOSYNTHESIS
Caption: or both SUM44 LTED variants. Complete pathway analysis results are shown in Additional file **5**  Table S4. Differentially regulated pathways in MM134 and SUM44 long-term estrogen deprivation (LTED) cells. (XLSX 135 kb)

Genes (24): ARHGAP11A, ATAD2, CASP8AP2, CLSPN, DCK, DNAJC9, FANCD2, FBXO5, FKBP5, H2AZ1, KPNB1, MCMBP, NUP62, PCLAF, RANBP1, RET, SNRPD1, SRSF1, SRSF7, STMN1, TMPO, TRA2B, TREX2, ZNF367
Column: 13058_2018_1041_MOESM5_ESM.xlsx-Reactome_cholesterol_synthesis-E2F_activation_signature

Genes (396): A2M, AARS1, ABCB6, ABLIM3, ACAT1, ACKR3, ACSL4, ACSS3, ADAM12, ADAMTS12, ADCY2, ADISSP, AFAP1, AFAP1L2, AKR7A3, ALB, ALG3, ALPL, AMIGO2, AMMECR1, AMPD3, ANKS1B, ANO7, ANXA2, AP3S1, APBB2, APELA, AREG, ARHGAP10, ARHGAP40, ARID5B, ARK2C, ATG9B, ATP1B1, ATP2C2, B4GALNT1, BAHCC1, BCAN, BCL3, BEND5, BLACAT1, BMP5, BMPR1B, BOLA2, BOLA2B, C11orf24, C1QTNF3, C1R, C4A, C5, CA2, CACNA1C, CBX4, CCDC110, CCDC160, CCDC85A, CD320, CD44, CD99, CDC25B, CDKN1A, CDKN2B, CELF6, CERCAM, CERKL, CFAP206, CFAP90, CHAC1, CHRD, CHST8, CLCN4, CLEC3B, CLGN, CLIP4, COBLL1, COL16A1, COL4A5, COMMD8, CPNE4, CPNE7, CPQ, CRACD, CRACDL, CRIM1, CRYL1, CRYZ, CSPG4, CSRNP2, CTSB, CYP4F8, DBN1, DCLK2, DCTPP1, DCXR, DDC, DDIT3, DDX60L, DEPP1, DHCR7, DIO1, DISP3, DLG2, DNAI1, DNAJC15, DNAJC6, DNER, DRAXIN, DSG2, DUSP2, DUSP4, DYRK1B, EAF2, EDARADD, EEF1G, EFNB2, EIF4EBP1, ELOVL6, EPB41L3, EPHA7, ERO1A, ESYT3, FA2H, FAM135A, FAM13A, FASN, FBN2, FBXO32, FGD5, FGF12, FGFR4, FHOD3, FIBCD1, FKBP11, FOS, FOXI3, FREM2, FSCN1, FSTL4, FTCDNL1, FYN, FZD7, FZD8, GADD45A, GARNL3, GARRE1, GAS6, GASK1B, GFOD1, GFRA2, GGH, GLYATL1, GNPDA2, GOLM1, GPRIN3, GRB10, GREP1, GRHL3, GRIK4, GRIP1, GUCY1A2, HDLBP, HECW2, HES1, HOMER1, HRK, HS6ST2, HSPA12A, HSPA2, HSPB8, IFITM3, IGFBP4, IGSF21, IL16, IL17REL, IL1RAP, IL4R, IMPA2, INSM1, INSYN1, IRS1, IRX2, ITIH6, ITPKC, JAK1, KCNC4, KCNJ13, KIF3C, KLF13, KLF2, KLF3, KLF9, KLHL24, KLHL31, LEMD1, LHX4, LIFR, LIMCH1, LONRF1, LPAR6, LRRN2, MACROH2A2, MAFF, MAGIX, MAL2, MAP1B, MAP2, MAP7D2, MAPK11, MAPK3, MAPT, ME3, MEX3B, MGAT3, MICAL1, MINAR1, MMP16, MMP17, MMP24, MOGAT2, MPDZ, MRPL24, MSN, MTRR, MYCN, MYO1B, MYO1E, MYOM1, NAALADL2, NAP1L5, NDUFAF2, NELL2, NET1, NHLRC4, NINL, NLRP1, NMD3, NOP2, NPR3, NRAP, NRXN3, NTRK2, NUPR1, OSBP2, OVGP1, PARP8, PCDHA1, PCED1B, PCSK6, PDE9A, PDIA5, PDZK1, PEPD, PGM2L1, PHF21B, PHYHIPL, PIEZO2, PIK3C2G, PLAAT4, PLCH1, PLCL1, PLEKHA4, PLIN4, PLXNA4, PMM1, PMM2, PNRC1, PPIC, PPP1R15A, PRDX4, PRICKLE2, PRKAA2, PRKG1, PRPH, PRR15, PRR15L, PTK7, RAB12, RAB3IP, RAI2, RASL10B, RHOBTB3, RHOU, RIIAD1, RIMKLB, RNASE4, RNF150, ROBO1, RPL27A, RPL8, RUNDC3B, S100P, S1PR3, SACK1A, SALL3, SCCPDH, SCD, SCGN, SCNN1G, SDC2, SDC3, SEC24D, SEMA6C, SERF2, SERPINE1, SESN3, SFMBT2, SH3BGRL, SH3RF2, SLC12A4, SLC16A1, SLC16A2, SLC16A6, SLC1A5, SLC22A4, SLC24A3, SLC25A22, SLC25A27, SLC33A2, SLC44A4, SLC5A8, SLC7A11, SLITRK6, SMIM22, SMYD2, SNAP25, SNCB, SNED1, SOAT1, SPRY1, SPRYD3, SRARP, SREBF1, SRGAP3, SRMS, ST3GAL4, ST6GALNAC2, ST8SIA6, STARD10, STC1, STEAP1, STEAP2, STON1, STS, SULF2, SULT1C4, SUSD3, TACC1, TBC1D30, TCAF2, TCEAL8, TEAD1, TEAD4, TENM3, TENM4, TEX9, TFF1, THRSP, THSD7A, TIMP1, TINCR, TLCD5, TMEM139, TMEM141, TMEM243, TMEM64, TMPRSS2, TNF, TNFRSF11A, TNFSF15, TOB1, TOX3, TP53INP1, TP63, TPRG1, TRERF1, TRIB2, TRIB3, TRIM2, TSPAN13, TTC9, TUBA4A, TUBB2A, TUFT1, TXLNB, UGDH, UXS1, VPS37C, VSTM2L, WNK2, WNT11, WNT9A, XBP1, XYLT1, ZNF185, ZNF296, ZNF598
Column: 13058_2018_1041_MOESM4_ESM.xlsx-Common_MM134_and_SUM44_DE_genes-Unnamed_13
Caption: Parental and LTED MM13**4**  Table S3. Differentially expressed genes in MM134 and SUM44 long-term estrogen deprivation (LTED) cells and SUM44 tamoxifen-resistant cell (SUM44 TamR) cells. (XLSX 3466 kb)

Genes (8): ACACA, ACLY, ESR1, FASN, RPLP0, SCD, SREBF1, SREBF2
Column: 13058_2018_1041_MOESM2_ESM.xlsx-Sheet1-Unnamed_0
Caption: Small interfering RNA (siRNA) was reverse-transfected into cells **2**  Table S1. Sequences of primers and small interfering RNAs (siRNAs). (XLSX 9 kb)

Paper: PMC6124012
